Paper: PMC3441407
Gene lists read by software from the paper's tables and supplementary files (Rummagene). Names were converted to human gene symbols, whatever the organism studied; row order is not kept.

Column: pntd.0001820.s005.xls-Sheet1-Unnamed_1
Caption: hits were identified as required for the propagation of YFV and are presented in **Table S3**  Comparison of RNAi screens for DENV, WNV and YFV. (XLS)  Click here for additional data file
Genes (37): UBE2J1, ACSM3, CELF5, SCGB1C1, SEC61G, TDRD1, CLIC1, TRPM3, ATP6V0A1, EXOSC9, ATP6V0D1, GRK6, UBE3A, MAP2K7, ATP6V0B, UBE2I, ADRA1D, ATP6V1B1, CNTN3, STK33, STK3, ATP6V0C, DEFB129, PDE3B, TRAPPC1, ATP6V1C1, KCNK6, ATP6V1A, TACC3, KCNH3, AP1M1, DEFB118, STK31, ATP6V1B2, ATP6AP1, ATP6V1E1, STK39

Column: pntd.0001820.s005.xls-Sheet1-Unnamed_2
Caption: hits were identified as required for the propagation of YFV and are presented in **Table S3**  Comparison of RNAi screens for DENV, WNV and YFV. (XLS)  Click here for additional data file
Genes (9): NDUFS2, ENPP1, ITGAL, NDUFB5, MAPK8, CAD, STK38L, P2RY10, MYH1

Column: pntd.0001820.s005.xls-Sheet1-Unnamed_3
Caption: hits were identified as required for the propagation of YFV and are presented in **Table S3**  Comparison of RNAi screens for DENV, WNV and YFV. (XLS)  Click here for additional data file
Genes (28): ATP6V0A2, AP2A2, ATP6V0D1, TBX20, ATP6V1D, LRIG3, ATP6V0E2, ATP6AP1, ATP6V0A4, ATP6V1G3, ATP6AP2, ATP6V0B, ATP6V0E1, DDC, UBE2E3, EXD2, MYH11, NDUFB10, ATP6V1B1, ATP6V0C, APC, SEC61B, ATP6V1G2, ATP6V1C2, ATP6V1F, NDUFB3, ATP6V1B2, ATP6V1H

Column: pntd.0001820.s005.xls-Sheet1-Unnamed_4
Caption: hits were identified as required for the propagation of YFV and are presented in **Table S3**  Comparison of RNAi screens for DENV, WNV and YFV. (XLS)  Click here for additional data file
Genes (33): CELF4, DDC, SEC61A1, NDUFB7, MAP2K6, ACSL4, TACC3, APC, P2RY11, DEFB123, PDE6H, KCND2, CLIC5, TRAPPC1, GRK4, ENPP3, LRIG3, ATP6V0C, CAD, P2RY10, ATP6V0D1, CNTN1, ITGB8, WRN, ADRB2, P2RY1, SCGB2A2, TBX10, TRPC6, TDRD3, ATP6V0B, GRK2, MAPK6

Column: pntd.0001820.s003.xls-395_Hits-Gene_Symbol
Caption: for a simulated population distribution and the Z-statistic and associated p-value are reported in **Table S1**  Complete data set for GS1 and GS2. (XLS)  Click here for additional data file
Genes (279): GPR52, ACP2, ESS2, FZD2, SBF1, CTAGE6, OR10G4, BTBD8, OSCAR, ABCA7, ERGIC2, EPHB2, RPL10A, GPR180, OR10A5, DGUOK, WIPF1, SLC25A29, TADA1, GRK4, MEX3C, RPL19, PHYKPL, SCGB2A2, ISCU, COL3A1, CELF4, PDP1, RPL35A, PREB, PRLHR, RPL18, OXCT1, RFC2, AAR2, RPL21, RPL38, P2RY11, RPL7, AKT2, PLIN2, ADAMTS16, PROM1, SRP54, MRPL37, MAD2L2, ACSL4, PDE6H, ZNF311, VASH2, ODC1, RIBC2, CTDSPL, ATP1B1, SLC43A1, PDE11A, PTOV1, PRKCD, EPS8L3, OR52B2, DTWD1, DDIT4, PVR, FOXD2, IL10RB, HTR1E, G6PD, WFDC6, GRIN3A, APC, CLDN20, RPS14, SPINK6, CNTN1, TSHZ2, FNDC3B, EMC3, EPHA1, XPOT, LANCL1, PRF1, TNIP1, ALDH3B2, MAP2K6, CCDC40, P2RY10, SLC22A25, POLR1G, SLC4A5, RPL23, ENPP3, PRPS1, TSG101, WASF1, ZNF534, NUTM2G, CABP7, LINGO4, GOLM1, CASP2, DAPK1, ATP6V0D1, MIA2, UGT2B11, AVPR1A, RPL3, FRAS1, ELP2, GSTK1, WDR87, RPLP2, ANGPT4, CAD, SETX, NUP210, MDM2, UHRF1, XAGE3, PTMA, POLDIP2, EIF3C, PPP2R1B, SEC24B, TMEM87B, IHO1, NRP2, FUNDC2, IGSF6, IL1RAPL1, LRR1, C2, DEFB123, KLRG2, FCSK, SNAI3, ADGRE3, BRDT, RPL18A, ALKBH3, OR51V1, TXLNA, DOT1L, LRIG3, CREB1, SUCO, TMPRSS11B, GALK2, DDC, OLIG2, KRTAP4-7, P2RY1, CLDN2, SIT1, OSBPL10, PBDC1, PKIG, TACC3, PLP1, OR1S2, LRRC2, TM7SF3, LANCL2, RPL11, ARAP2, ITPR2, KBTBD11, GPR31, RPS23, TSLIG3A, CRYBB3, WDR90, NAPG, RPL8, CALML6, RPS12, TIMM22, ATP6V0B, TUBGCP6, EEF2, PON1, SH2D4B, QDPR, ADRB2, TDRD3, TICAM1, WRN, INPP5E, DPPA3, SRPK2, CDKN1C, WFS1, OR52E8, ZNF582, NDUFB7, MAPK6, KRTAP5-11, RPL4, SLC27A4, OR10A6, PDGFRL, LEP, SPMAP2, ITGB8, C2CD4C, SLC30A1, MRPL24, TEK, ADAMTS20, RPL9, POU6F2, SKP1, RPL17, EXT1, RPL27A, GRK2, HSD17B10, RWDD1, SFPQ, PRR18, DEF6, CLGN, CCR6, LSAMP, GBF1, CBR4, CCDC74B, SGCB, RPLP1, PLD3, EMC2, TXNRD1, ZFTRAF1, NRP1, RPL29, CTDSPL2, DUOX2, FBXL14, EDDM3A, RPL36, RPL7A, TEX9, RPL12, NT5C1A, MAP3K3, ERICH1, OR5AR1, TAB3, RPL13A, WDR7, MRPS21, TRPC6, PRKCA, AGRP, ARL13B, CNPY4, ZIC2, RXFP2, RPL6, SURF4, CLIC5, TBX10, KCND2, KLK10, HTR3C, RPL5, FMOD, ZNF277, TAS2R1, SLIT3, LYLDT1, SPAG17, CKM, NOL7, ATP6V0C, SLBP, MAT2A, CDK2, SEC61A1, TRAPPC1

Column: pntd.0001820.s004.xls-Sheet1-Table_S2_Validation_of_98_candidate_hits_complete_data_set
Caption: more showing a 2-fold decrease of the level of infection and an associated p-value≤5.8×10−6 (**Table S2**)  Validation of 98 candidate hits: complete data set. (XLS)  Click here for additional data file
Genes (68): RPL7A, TDRD3, MAT2A, EXT1, NUTM2G, GBF1, CCDC74B, CBARP, LINGO4, RPL3, ALDH3B2, ISCU, RPL9, SKP1, RPL23, HTR1E, AKT2, ZFTRAF1, RPL12, RPLP1, RPL8, RPL27A, TEK, TRAPPC11, RPL18A, ZNF534, RPL4, RPL10A, XPOT, RXFP2, C2, PDP1, RPL38, ITPR2, CAD, AAR2, RPLP2, OSCAR, RPL21, SIT1, DAPK1, RPL11, EMC3, ODC1, IHO1, ATP6V0D1, RPL36, RPL35A, PON1, RPL6, EEF2, PREB, RPL5, RPL7, RPL18, ATP6V0C, SRP54, PDE11A, NAPG, RPL19, TRIM69, NDUFB7, POLR1G, OLIG2, CALML6, SEC61A1, TICAM1, EDDM3A
